Source: Rummagene, which extracts columns of genes from supplementary tables. Genes are given as human symbols even where the study used another organism, and not in the table's order.

Genes (69): ADRB2, AHSA1, AKR1B1, AKT1, APP, AR, BCL2, CASP3, CD40LG, CDKN1A, CHRNA7, CYP1A1, CYP3A4, DPP4, ECE1, EDN1, EDNRA, EGFR, ESR1, ESR2, F10, F2R, F7, FASN, FOS, GSK3B, GSTP1, HMOX1, HTR2A, ICAM1, IFNG, IL10, IL2, IL4, IL6, INSR, ITGB3, JUN, KDR, MAPK1, MAPK14, MDM2, MMP1, MMP2, MMP9, NCOA2, NFKBIA, NOS2, NOS3, NPM1, NR1I2, NR3C1, NR3C2, PIK3CG, PPARG, PTGES, PTGS1, PTGS2, PTPN1, RB1, RELA, RXRA, SCN5A, SLC2A4, STAT3, TNF, TP53, VEGFA, XDH
Column: medi-102-e35106-s002.docx-0-Gene_Name

Genes (10): AKT1, CASP3, EGFR, IL6, JUN, MAPK14, RELA, STAT3, TNF, TP53
Column: medi-102-e35106-s005.docx-0-Gene_Name; medi-102-e35106-s006.docx-0-Unnamed_0

Paper: PMC10545342
